Paper: PMC12320403
Gene lists read by software from the paper's tables and supplementary files (Rummagene). Names were converted to human gene symbols, whatever the organism studied; row order is not kept.

Column: BVTH_VTH-2024-000282-mmc1.pdf-2-Gene
Genes (7): CXCR4 DLL4 HEY1 NOTCH1 NOTCH4 RPL13A SOX17

Column: BVTH_VTH-2024-000282-mmc1.pdf-3-Antigen
Genes (15): CD34 CD4 CD5 CD7 CD8A CDH5 CXCR4 DLL4 KDR KLRD1 NCAM1 NT5E PECAM1 PTPRC SPN
